Paper: PMC3991553
Source: Rummagene, which extracts columns of genes from supplementary tables. Genes are given as human symbols even where the study used another organism, and not in the table's order.

Column: v1.xml-Table_1-PARK_loci
Genes (5): LRRK2 PARK7 PRKN ATP13A2 PINK1
